Gene lists read by software from the paper's tables and supplementary files (Rummagene). Names were converted to human gene symbols, whatever the organism studied; row order is not kept.

Genes (17): RPS25 RPS13 RPS18 RPS21 RPS23 RPS19 RPS24 RPS17 RPS29 RPS20 RPS28 RPS16 RPS27 FAU RPS15 RPS26 HTR1E
Column: Table_1.DOCX-0-Subj_ID
Caption: consent in accordance with the Institutional Review Board at the University of Pennsylvania. See **Supplementary Table 1**  Click here for additional data file

Paper: PMC8249815
